Paper: PMC10336211
Source: Rummagene, which extracts columns of genes from supplementary tables. Genes are given as human symbols even where the study used another organism, and not in the table's order.

Column: DataSheet1.xlsx-Supp_table_1-Unnamed_4; DataSheet1.xlsx-Supp_table_2-Unnamed_3
Caption: Click here for additional data file
Genes (1198): MGAT2, IFNAR1, CST7, UNC5B, ATF6B, CRHBP, KDR, FSTL1, OPCML, CFHR5, AMBP, EDAR, PI3, DKK3, PTK7, CXCL10, MAPK3, UBE2C, DTD2, DCTD, UGT1A1, PRSS27, GLCE, APOC1, GRAMD1C, MPO, ADGRE2, SERPINA3, CREG1, NELL1, NIT2, IL1RAP, NCAN, ANTXR2, FAHD1, S100A12, FAP, PCSK2, PDGFRL, PCSK1, TAC1, ITIH1, NOTCH3, ASIP, AGER, RTP4, MFAP2, SEMA3E, DLK2, SMOC2, LYZ, SELE, CRYZ, UCMA, LPO, ITIH2, SFTPD, ACP6, CPA4, IL36R, CXCL16, PTPRJ, FJX1, CSGALNACT2, VPS26A, ANXA1, SERPINA9, LILRB2, PCDH10, AZGP1, IBSP, RNASE2, LGALS3BP, TYRO3, ESM1, CD68, PNP, NAP1L4, ACP5, EGF, UNC5C, IL6ST, LAP3, ESAM, TPST1, ADAMTS5, MFAP4, HEBP1, REG3A, IL1R1, TMEM132C, RAB6B, TNFSF8, HHIP, PF4V1, LIFR, PPIC, CFHR2, SERPINE2, CILP2, BDH2, GSTA1, SERPINF1, LYPD3, A1BG, CLPS, HAPLN1, CRIPTO, LGALS3, NUCB1, YWHAB, LINGO1, SHMT1, CDCP1, FMOD, BLVRB, EPHA5, ELANE, RGMA, DDOST, BPHL, LIPN, SLAMF7, HTATIP2, LANCL1, ROR2, PLEKHA1, PCYOX1, AMY2A, CST1, OXT, TNFRSF11B, SERPINA1, ARHGEF25, PCDH9, HK2, ST3GAL6, NMT2, CLEC1B, HGD, MASP1, MFNG, MFGE8, LRP10, PDCD1LG2, HTRA1, EPHB1, ACAA1, POMGNT2, SLPI, NCF1, TREM2, NLGN2, SRGN, PLAT, IGFBP1, TES, EFNA5, UBLCP1, ITIH4, LEFTY2, SRL, GFRAL, IGLON5, DHX58, AMY2B, CD200, SBDS, TIMP4, CA10, GP1BA, ECI2, PPID, HAVCR2, PLOD3, FCRL4, GALNT16, REG4, NT5C3A, TNC, NAGK, IFNLR1, IVD, FSTL3, ITIH5, FKBP1B, EMILIN3, AMY1A, PAM, GCLM, GPC1, RCN1, FLT4, NOTCH1, F2, ADH5, POR, CNDP1, TIMP3, ALDOC, TXNDC15, B4GALT6, GFRA1, CTSB, TAPBP, SFRP4, VWF, CCL23, CD8A, PSAPL1, PLXNC1, SIGLEC12, APOL3, SERPINA5, ESD, CCS, CSF1R, ENTPD1, TNR, RNASE1, PSME2, CCL11, FAM3D, ART3, NME2, NMB, KRT1, NEO1, C1S, PLXNB2, PPA1, NTF3, PTN, HTN3, NTRK3, COL11A2, CTSE, ICAM4, FAH, COL10A1, TSG101, LBP, GNPDA1, CD33, MDK, IL15RA, EPHB2, COL6A3, HNRNPAB, CHI3L1, NID1, CNRIP1, STAMBP, GUSB, LMAN2, XXYLT1, CRELD1, IDH1, SAA1, NPDC1, INHBB, STC1, NT5E, TGM3, FAM151A, NT5DC3, CRISP2, TALDO1, GRN, CD72, PGLYRP1, LRP11, PZP, TP53I3, BTN3A3, MST1, CD14, PNLIPRP2, ALDH1A1, NTN4, MRC1, NT5C2, SERPINA4, MIA, ADM2, GLRX2, AHSG, CD58, SIRPG, MANSC1, APOM, CCL22, SAR1A, SEMA6A, SORCS1, PDGFD, LEAP2, MMP8, PSG4, PDGFRB, PEBP1, GSTM3, PDIA5, CADM1, DPEP2, GMPR, B4GALT1, PLA2R1, CA3, C1QC, CCL7, TLR3, CYB5D2, FKBP7, HS6ST1, F11, ECH1, PSMD9, IL17RD, SNUPN, NQO1, FBLN5, ADAMTS13, POMC, MCL1, C6, A4GALT, NTNG1, OMG, KRT5, DNAJB4, BRSK2, GSN, ALKBH3, FLRT2, MATN4, B4GALT7, COL1A1, SERPINB8, NFASC, VWA1, LCP1, ZG16B, CMBL, GDF15, IDUA, DNAJB11, ANGPTL3, PNKP, CR1, PRCP, FUT5, MTHFD1, ERAP2, SCUBE1, REN, SRA1, AP1G2, METTL24, OLA1, PRKCA, ENPP2, CAPN2, TNFRSF19, CHKB, C7, SIRPB1, COL15A1, LYPLAL1, CHL1, PSG3, ARPC1B, CLEC3B, ARSB, CHGA, PFKM, TF, OBP2B, BOLA1, IGFBP3, ISLR2, LUM, USP15, CBLN1, DSC2, CDON, APOL1, RARRES2, TGFBR3, CXCL11, TPSAB1, HMOX1, MLN, ALCAM, STAT6, DECR1, FAS, MPPED2, PTGDS, LGALS9, SHBG, PIP, SELPLG, DMKN, PGLYRP3, PIANP, DECR2, IGSF3, CALCB, GAA, NPW, PGLS, CHMP2B, GSTO1, MTHFSD, OAF, ANGPT2, SWAP70, FABP2, SHH, CELA2A, FCN1, SORD, SH3BP2, KIR2DL4, COL6A1, FGG, PMM2, HSPB1, SAA4, PLA2G12B, TNFSF14, EPHA4, PSMB4, ASPN, CD36, CXCL1, NCAM1, DEFB1, C1QTNF5, SOD3, IL5RA, ITGA2, RNASE3, PXDN, GUK1, AFM, PLCG2, BPI, CD7, BDNF, GC, RBM17, CTSD, LTF, NPTXR, TIRAP, REG1A, UXS1, FAM171B, ARL3, RNASE4, POSTN, ANXA5, PATE4, FAIM, PREP, LRIG1, CNTFR, HAGH, ENGASE, MMP1, PEAR1, CFB, CPOX, HP, THSD1, SMOC1, FGFR3, LEPR, FAM3B, CPB1, TNFRSF1B, BTD, EDIL3, REG1B, ADAM23, FOLR2, SEMA4A, CAT, LY75, FGF2, GP6, SLITRK5, GXYLT1, B3GAT3, UNC5D, NPTX1, CD5L, SPINT1, PROC, DPT, S100A6, FOLR3, KNG1, PDCD6IP, SPINT3, GSTP1, CNTN5, COLGALT1, LILRB1, PSAT1, MMP7, BCHE, LDLRAP1, CRABP2, NME4, KLK14, DEFB104A, POGLUT1, PDK1, PRTN3, ACAT1, RETN, MICB, STX7, SPON1, SLIT2, MATN2, AKR1C3, RPIA, TIE1, IGFLR1, SEMA6B, NPL, VWA2, HPSE, BTC, NDRG3, GSR, ADH7, CYTL1, IGLL1, GP5, MAPK12, MX1, CPZ, TAPBPL, IHH, SCGB3A1, PPIE, LCT, NTN1, KIR2DL3, ADH1A, NRCAM, SERPINH1, EBI3, CCDC134, THBS2, TEK, RRM2B, MMP10, ASRGL1, SEMA4C, PARVA, FGR, RAB22A, CTSH, HPGDS, BID, DBI, CCDC126, SIGLEC9, LRRC4C, LRP8, PENK, AGFG1, IGFBP7, PLEK, LILRA4, CCL16, PKLR, CFH, C8G, FCRL3, NRP2, SH3BGRL3, UGDH, NUDT9, CD274, CCL14, ECM1, GSTM1, HLA-DQA2, OLFM1, ASAH2, SELL, MANSC4, FSTL4, CD177, NLGN1, FUT8, ADAM22, NUDT2, PTGR1, FBP1, ANXA11, MCF2L, IL18R1, PDHX, C1RL, SEZ6L, AKR7A3, COL9A1, AKR1C4, SNX1, CTSS, MDGA2, SEMA4D, RHOC, CCL17, HEXB, CST3, CFD, LRIG3, NTM, P4HB, CDNF, FCGR2A, GBP1, EPHB4, ST3GAL1, LYVE1, GLRX3, CPNE1, RNPEP, PSG5, NDST1, CTRB1, SAA2, WFIKKN1, IL6R, TNFAIP6, WFIKKN2, CST6, CPXM1, ADGRF5, MINPP1, EFEMP1, KIRREL2, LILRA2, TGM2, CD48, BCAM, MMP19, TCN2, POFUT3, OLFML3, GLIPR2, TLR1, LRP4, ACADSB, LY9, PLAU, B4GALT2, NPPB, TWSG1, PDE4A, ATP1B2, CASP3, LOXL3, CPB2, TREM1, MSMB, WWOX, MAN2B2, APOH, TRIL, FN1, MGAT4B, TMEM132A, BST1, EPHA1, BPIFB1, CXCL6, DLL1, HDHD2, DCLK1, TEC, TMEM190, CA8, LGMN, SH3GLB2, SPOCK3, SPOCK2, HSPG2, SIGLEC14, SCUBE3, NPTX2, GBP2, CACNA2D3, HDHD3, C1QL1, ACADM, MYOM2, FUT3, ST6GALNAC6, IL1R2, LAMC2, PRSS8, FCRLB, SERPINF2, F13B, OSMR, MANBA, MAPK13, LGR5, ACAN, GHR, PCBD2, ACE, SECTM1, MUC16, C1QTNF9, PPP1R14A, GAS6, VEGFA, TNFAIP3, DPEP1, RPN1, PDXK, GAS1, TCL1A, TPP1, VIM, PLA2G2A, PCOLCE, NAAA, CCL3, NCR3, SNX8, TCN1, SULT2A1, CTSF, SRI, AKR7A2, FIS1, APMAP, BOC, S100A16, CST4, GMPR2, PLA2G7, APOF, CST5, COL18A1, UGT1A6, BCAN, MPST, PLAUR, SFRP1, CST2, SMPDL3A, IGSF8, CRP, GUCA2B, PCOLCE2, FAM20B, DTYMK, IGFALS, ANXA2, ASPH, CNN1, NANS, NID2, MYOC, QPCTL, MAN1C1, HS6ST3, LSAMP, NEGR1, BIN1, NRXN3, ADIPOQ, FCGR3B, ART4, EIF1AD, SCARA5, B3GNT8, GM2A, SERPINB4, NT5M, PLXND1, EFNB2, H6PD, ASL, C9, CXCL12, GNPTG, MAN1A2, IL1RN, INSR, TINAGL1, CHST15, MRC2, CHST9, IGF2R, CHRDL2, MAPK9, C1QTNF3, THG1L, PDLIM4, VASN, SEMA5A, CD46, PDGFRA, DNAJC30, IGF1R, PARK7, CAPG, CTSV, TREML2, QPCT, SERPINA10, AGRN, GZMK, FCN2, FCRL1, GATM, ANGPTL1, SPINK1, LMAN2L, PNLIPRP1, CPQ, CSF2RB, BMP1, SIGLEC7, RTN4R, GREM1, LRRC15, HBZ, ROR1, GDI2, TESC, SPINK5, KLK12, ARHGAP25, CNTN2, SCARF1, FGFR1, NOTUM, ATRN, DTD1, IDI2, BPIFA2, BCAT2, SIGLEC6, GPC5, TGFBI, TNFRSF21, SPINK2, TNFSF12, CLSTN2, CCL15, DUSP28, MXRA7, CNTN4, APRT, RET, NQO2, INHBC, TIMD4, SEMA3G, GNLY, EPHB6, HRG, APP, TNFRSF17, MDGA1, DSG2, STAT3, CBR3, KL, PDCD6, CRYBB1, NCAM2, NOG, KLK11, PDE5A, FGFBP1, ADH1C, CCL21, PRSS3, SLITRK3, COCH, CCL25, GOLM1, ARFIP1, OGN, CD109, IL17RA, PIGR, PPT1, GLTPD2, FCGR2B, ENPP5, CBL, CDH17, ALAD, MBL2, SFTPB, PRSS2, RMDN1, PCBD1, ADAMTSL1, CD300A, CCL5, SIGLEC5, CFI, PSMB1, CA1, CHIT1, CRTAM, LECT2, CLEC11A, WFDC1, ASF1A, CA6, PCSK9, FGFBP3, PHPT1, ENPP7, CFHR4, CYB5R2, ITLN1, ISOC1, DAPP1, OLFM2, DNER, PSG9, KYNU, LRRC4B, TAGLN, SVEP1, ENO3, IL12B, SPP1, CROT, AGRP, CTSZ, SERPINB5, TREML1, GSTM4, PMEL, COMP, ITIH3, F10, ANG, PTPRU, PNLIP, ITPA, RALB, GKN2, CHST12, HBQ1, C5, KLKB1, ERAP1, RARRES1, CD59, PRSS57, KLK10, FTCD, TFF1, SPINT2, SELP, CLN5, CLSTN1, FAM177A1, PCSK7, CPM, CEL, EGLN1, LILRA5, BMPER, VNN2, SPINK4, AMIGO2, ATXN3, THBS4, CTRB2, AIF1L, CD55, CBLN4, SDSL, ZFAND1, DDT, TXNDC5, FASN, DPP7, ACAT2, NT5C, VWC2, PRSS22, SPINK6, SERPING1, CA13, ICAM1, RSPO4, PLXNA1, SPARCL1, RNASE6, MSR1, FAM20A, MAP2K1, PRDX1, B3GNT2, EVL, CCL8, CD300C, KLK13, ISG15, HPCAL1, PROS1, MMAB, MAPKAPK2, SERPINA11, COL6A2, PLTP, FCER2, ARG1, SCARF2, COL2A1, ACY1, PYY, SPON2, APOC3, ROBO1, PDGFA, TFF3, MGP, EPHA2, VIT, FETUB, UBASH3B, CXCL5, RSPO1, PGM2, HAVCR1, SCG3, PLG, KLK8, SERPINE1, ANXA7, SERPINB13, CLEC4C, PPIH, CBR1, FHIT, TNXB, PPIL1, MET, TNFSF13B, MTHFD2, LGALS2, S100A4, LHB, NPNT, SERPINA12, IL33R, FCN3, PDCD5, PROK2, NCR1, CNTNAP2, FLRT3, PSAP, IL11RA, FRZB, LRPAP1, ACP1, CD209, AKR1A1, CLMP, HGFAC, APOBEC3G, C4BPA, SPHK1, CR2, QDPR, UPP1, KLB, GPX7, MANEA, AOC1, SYK, ICAM5, PGLYRP2, MMP12, UROD, RAB31, DEFB4A, EGFR, NAGLU, REG3G, APOA5, GNRH2, PMVK, VTN, TFF2, APOA1, TMEM132B, GPNMB, ABO, ALDH2, ENG, CHST11, IL22RA2, DSCAM, COL3A1, ADAMTSL2, MAPRE2, DLK1, GLO1, IGDCC4, SLAMF6, PGP, ACVRL1, CRTAC1, COLEC11, F7, CRNN, ABLIM3, CNTN1, PTHLH, KREMEN1, ALDH6A1, TPST2, GRHPR, GFRA2, GSS, FGL1, SEMA3C, CD200R1, KLK7, MATN3, GGH, NSF, APOA4, CCDC80, SPATA20, DAPK2, GZMA, CCL18, ANXA4, UST, APCS, ENPEP, F5, HSP90B1, CRISPLD2, IL27RA, MMP2, S100A7, FBLN1, RGMB, COLEC12, GSTZ1, PRDX6, CDH5, LAG3, AGT, ACYP2, LDHB, TSTD1, ADH6, IL16, PKP2, TMEM106B, HIBCH, HABP4, SMPD1, FCGR3A, DKK1, NRP1, ADH4, TPSB2, RNASET2, LILRB5, POFUT1, RSPO3, SIRPA, THBS3, ENTPD5, PYGL, BET1L, QSOX2

Column: DataSheet1.xlsx-Supp_table_1-Unnamed_6; DataSheet1.xlsx-Supp_table_2-Unnamed_4
Caption: Click here for additional data file
Genes (1158): DSC2, FBLN1, UBASH3B, PSAT1, ICAM5, PLXNC1, NTN4, HAPLN1, FCGR2B, SIGLEC9, PDIA5, NAAA, PDCD6, KL, REG3A, TIMD4, LECT2, VWA1, ARHGAP25, MASP1, SERPING1, IL12B, SHBG, IGF1R, SLAMF7, KLK14, MMP8, SIGLEC7, CPQ, TSTD1, RNASE3, CCL17, IL33R, AKR1C3, ITLN1, DKK3, PNLIP, PLA2G7, ARHGEF25, NOTUM, CBR1, KDR, RARRES1, SBDS, SMOC2, NDST1, ISG15, NPL, C1QTNF9, SFTPD, CNTN2, PMVK, SERPINA5, LDHB, RMDN1, ACP6, PTHLH, PSAPL1, NPPB, TNFSF13B, MGAT4B, REN, NTF3, PTPRJ, GZMA, RET, AGFG1, RALB, SAR1A, C1QC, TREML1, PDGFD, HTRA1, CEL, TAPBPL, MDGA2, REG1A, VWF, ARPC1B, LAG3, ATP1B2, GP1BA, CXCL16, TLR1, RNASE1, EPHA1, PARVA, BPI, DPT, GRN, UGT1A6, FCN3, IL15RA, CFD, FASN, NAP1L4, BST1, PPP1R14A, CRYZ, ANXA4, SERPINE2, ALDH6A1, MAPKAPK2, CTSS, CLSTN2, CFI, SERPINA12, TNFSF14, SHMT1, PTK7, DNAJB4, CRTAM, IL1RAP, SPATA20, PLAU, NPTX1, CILP2, IL6R, FCRL4, CA6, REG1B, TGFBI, IGFBP3, CNDP1, ACAT2, BCHE, OPCML, APOC3, PARK7, FAM3B, CST3, IDH1, CD48, ROR1, HRG, SDSL, NTM, VTN, GRAMD1C, CYB5D2, CCL11, FAM20A, SNX8, NPDC1, PLAT, TESC, PRSS57, PDCD5, POGLUT1, IGF2R, EPHB6, ISLR2, GPX7, OLFML3, ASL, GZMK, COL10A1, CCL25, CNRIP1, NRP2, SEMA3C, ALDH1A1, EFNB2, H6PD, CNN1, SERPINA10, EGFR, IL16, CNTFR, ADAM23, RAB31, ESD, NPNT, DPEP1, ANTXR2, CFHR5, CHST12, PDLIM4, SFTPB, S100A16, MANSC4, PIANP, CHL1, NT5M, LGALS2, LINGO1, GNPDA1, THSD1, BCAM, MANBA, RTP4, HDHD2, SERPINF1, PIP, GSTP1, CD300A, PLA2G2A, GLIPR2, NT5C2, NT5E, SPINK4, DMKN, AFM, EPHA5, FCRL3, SPINK5, CCDC134, LILRA2, ITGA2, FOLR2, SPINT3, ADGRE2, CRYBB1, HK2, MANEA, CLEC11A, TNFRSF17, AGRP, TINAGL1, MDK, FLRT3, HAVCR2, FSTL1, AKR7A2, ARL3, SRGN, NT5C3A, NPTXR, FMOD, NID2, IGFBP7, TXNDC15, ZG16B, PSG4, BPIFA2, ERAP1, LMAN2, NQO2, CD5L, NELL1, LILRB2, KLK13, ENG, SAA1, B3GNT8, PSAP, PLA2G12B, ENGASE, ADH7, PLAUR, BCAT2, CXCL10, APOA4, INHBC, DEFB104B, PLEKHA1, CPB1, COLEC11, WFIKKN2, IL22RA2, AGRN, GBP1, HABP4, GHR, IVD, MAPK12, NMT2, CFHR2, SERPINB5, CPXM1, IFNAR1, GNRH2, SWAP70, KLK10, HTN3, CTRB1, NFASC, RBM17, FSTL3, CD274, CHKB, FKBP7, HGD, TCN1, MAPK3, HPCAL1, MINPP1, TIMP4, CD58, NSF, INSR, IL5RA, S100A4, LYPD3, CFH, MMP10, ENPEP, STAMBP, FETUB, NPTX2, VPS26A, MPO, NOTCH3, GOLM1, NTRK3, UNC5D, CR1, LRRC4B, DECR1, PATE4, C8G, TNFSF12, PTGR1, LRP4, GDI2, ADGRF5, EDAR, RCN1, TPST1, FAM171B, CPM, CTSE, SNUPN, CRISPLD2, CRABP2, LDLRAP1, FAH, MXRA7, EFEMP1, ADAMTS5, SEMA6A, PSMD9, TES, EPHB1, TWSG1, OSMR, IGLL1, ECM1, IFNLR1, B3GAT3, DTD2, ATXN3, CST1, NQO1, MMP2, ADIPOQ, SRI, ADAMTSL2, BIN1, VWA2, INHBB, LEAP2, PMEL, LCP1, REG4, MAPK9, HAVCR1, LIFR, CA13, PRCP, NRP1, UGDH, NCR1, CASP3, VEGFA, ANXA11, GSTM4, HS6ST3, FGR, SNX1, SPARCL1, SORCS1, FKBP1B, GLRX2, GBP2, APOA1, PNP, COL18A1, NME1-NME2, PSG3, EVL, CDON, PCSK2, IL11RA, DLL1, CHST9, UPP1, GKN2, CYTL1, EDIL3, AMBP, SERPINB4, MMP7, APOH, CDNF, LRP11, PROS1, ITPA, RTN4R, APP, CD300C, LIPN, DAPP1, IGFLR1, ECI2, ASPN, TNFAIP6, COL1A1, F2, ENPP5, CAPG, CST7, SELL, C5, TNFRSF21, CST4, FJX1, TAC1, FGFBP3, PRSS8, HEXB, RGMB, FCRLB, TFF3, CBR3, RRM2B, CYB5R2, TIE1, MGP, GRHPR, GMPR2, CCS, CXCL1, MX1, GSR, PPIE, POR, SCARF2, TGM2, TFF1, ARFIP1, UST, CD8A, PLCG2, SELE, WWOX, AP1G2, SPINT2, C1QTNF3, A4GALT, NEO1, KYNU, CELA2A, TXNDC5, COMP, MRC2, OAF, ART3, CTSV, C1QL1, CADM1, MUC16, ROBO1, CD68, CD36, MMP1, UROD, GPC5, NOTCH1, BTD, IL17RA, HSP90B1, LANCL1, SPHK1, SEMA3G, ANXA7, ZFAND1, VASN, ESAM, GAA, FBP1, FGG, CXCL5, C9, TLR3, RNASET2, SOD3, UNC5C, EPHA4, LGMN, FCN1, LRPAP1, FCER2, HNRNPAB, CCDC126, TMEM132A, ADH4, PSMB4, PLA2R1, MST1, CD7, ANXA5, PENK, GP6, TCL1A, VIM, SPINT1, S100A7, FN1, THBS2, FUT5, QPCT, PROK2, SLPI, ADH5, PGM2, ART4, KLK11, TNC, CHMP2B, CTSD, MAN1A2, MTHFD2, FAHD1, SPOCK3, CTSB, ACVRL1, ACADM, PSME2, LEFTY2, FCRL1, SCARF1, ST6GALNAC6, FCN2, NAGK, MBL2, NIT2, POMC, PLTP, COL6A1, PTN, RNASE2, STAT3, PZP, B4GALT1, APOA5, PGLYRP3, LUM, SCUBE1, CRTAC1, GSN, ITIH2, PRTN3, IGDCC4, CCL22, CSF2RB, GATM, PDGFA, CSGALNACT2, GFRAL, MAN2B2, FLRT2, ENPP2, DHX58, LILRB1, CD33, DNAJB11, DBI, RSPO4, PYY, ACYP2, ARG1, MSR1, B3GNT2, IGLON5, CLMP, PDCD1LG2, CHIT1, PF4V1, ASAH2, TNFRSF19, RGMA, PRSS3, SEMA4D, RHOC, ACP5, ITIH5, TIMP3, GCLM, DLK2, BDH2, CCL8, BLVRB, ANXA2, GLCE, DTYMK, PDE5A, NDRG3, KLK7, PREP, ADAM22, LAMC2, MLN, AKR1A1, ATRN, PTPRU, TPST2, BMPER, CD72, CRELD1, PCOLCE, ACE, CTRB2, FAM3D, FAM177A1, GGH, RARRES2, ADH1A, PHPT1, NMB, NID1, FCGR3B, FAS, MTHFD1, CLEC1B, DKK1, TMEM106B, DSCAM, SPP1, SPINK6, CTSH, CRIPTO, RETN, PKP2, ALDOC, HIBCH, SPINK1, RSPO3, KRT5, NME4, S100A6, NANS, EIF1AD, C6, LY9, CAPN2, KNG1, LRIG1, AHSG, NCAM1, UNC5B, F7, MAN1C1, POMGNT2, FGL1, PCSK1, MET, SELPLG, LY75, FBLN5, PKLR, DNER, PGLYRP2, GREM1, PEBP1, MATN3, MANSC1, SLITRK3, DEFB4A, SEMA4A, EPHA2, ST3GAL6, COL6A3, WFDC1, RAB6B, GMPR, VNN2, CFHR4, LBP, SERPINH1, MAPK13, AMY2B, TEK, RNASE6, IGFALS, BDNF, SPINK2, MAP2K1, CCL21, CACNA2D3, SCG3, TF, SERPINA11, SECTM1, B4GALT6, DLK1, FUT3, PPID, CHST15, PNKP, PAM, FTCD, TCN2, FOLR3, APOL1, NTNG1, ADAMTS13, EMILIN3, ALKBH3, F11, COLEC12, BPHL, TSG101, ADH6, IDI2, TP53I3, C1QTNF5, SPOCK2, NUDT9, PFKM, DPP7, SEZ6L, EPHB2, PDXK, LGR5, CBL, SH3BP2, AKR7A3, FUT8, PLEK, CD200, IL1R2, GNPTG, SH3GLB2, POSTN, SERPINA9, CD59, LHB, PEAR1, TAGLN, APOL3, KLKB1, MGAT2, PCDH9, PXDN, SULT2A1, GSS, NCF1, GSTM3, HHIP, QPCTL, ENO3, CXCL12, DEFB1, IGFBP1, ST3GAL1, PRDX6, CR2, CCDC80, IGSF8, PIGR, PROC, TIRAP, KLK8, SAA2, CDCP1, NT5DC3, GALNT16, CNTN4, TEC, PGP, IL6ST, DCLK1, MPPED2, AZGP1, CSF1R, SORD, CRNN, LYVE1, LGALS3BP, ACP1, IL27RA, AIF1L, PPA1, EGLN1, ALCAM, CST5, SRL, PMM2, PDHX, CRHBP, COL15A1, PPIL1, ACADSB, FAM151A, USP15, CPNE1, SERPINA4, QDPR, CBLN4, TYRO3, GM2A, CAT, LRRC15, TNFRSF11B, CD200R1, PCOLCE2, FIS1, SIGLEC12, CXCL11, GXYLT1, SLITRK5, CNTN1, TMEM132C, FLT4, UBE2C, FABP2, FGF2, PCSK9, DCTD, CD14, HSPG2, XXYLT1, ITIH3, CMBL, OLFM2, APOC1, RAB22A, MTHFSD, ACAT1, TREM1, METTL24, F13B, OLA1, LTF, ASF1A, NPW, GUSB, HPGDS, CLPS, PCSK7, LAP3, NUCB1, FAM20B, NCAN, TMEM132B, SVEP1, COCH, SMPD1, AKR1C4, ICAM4, PRKCA, GAS6, CBLN1, ENPP7, ENTPD1, STC1, PRSS1, TFF2, SMPDL3A, CPZ, TGM3, CD46, SEMA3E, ADH1B, PDGFRA, OXT, SHH, CPA4, SCARA5, GUK1, MATN2, C1RL, AMY2A, ADM2, CA1, NRXN3, PTGDS, TGFBR3, OMG, CLN5, MDGA1, ESM1, UGT1A1, KLB, PSG5, HGFAC, IDUA, LPO, WFIKKN1, HPSE, STX7, ANXA1, BCAN, MCF2L, TREM2, SLIT2, B4GALT7, HS6ST1, ENTPD5, ADAMTSL1, MFGE8, SCUBE3, HEBP1, DDT, PCDH10, OLFM1, MCL1, A1BG, TREML2, CA10, CDH5, PLG, DAPK2, CRISP2, CNTNAP2, MIA, UBLCP1, F5, KREMEN1, THG1L, FGFBP1, MFAP2, ERAP2, OBP2B, VIT, SAA4, MYOC, FCGR3A, EFNA5, CCL7, FGFR1, CHRDL2, APRT, MFNG, LRP8, FHIT, SEMA4C, FAP, PPIC, BPIFB1, SLAMF6, DSG2, SIRPG, RPIA, SERPINE1, CTSZ, LRRC4C, TMEM190, ALDH2, THBS4, PNLIPRP1, DPEP2, PRSS27, TNFAIP3, COL9A1, EGF, PCYOX1, SRA1, HSPB1, TALDO1, ALAD, DUSP28, HDHD3, B4GALT2, ANGPTL3, CLEC3B, FCGR2A, GLRX3, CHI3L1, ARSB, GSTZ1, LOXL3, C1S, LCT, FGFR3, ISOC1, EBI3, GSTA1, IBSP, SERPINB8, SFRP4, CPOX, SPON2, COL2A1, SIGLEC6, SFRP1, UCMA, GUCA2B, LEPR, GFRA2, COLGALT1, TPP1, ANGPT2, RSPO1, GSTM1, SERPINA1, ECH1, CREG1, S100A12, ITIH4, GDF15, CHGA, GNLY, SYK, UXS1, LGALS9, MMP19, EPHB4, COL3A1, CRP, PLOD3, PLXNA1, CXCL6, NLGN1, MFAP4, CA3, ROR2, PRDX1, YWHAB, LYPLAL1, CDH17, NLGN2, NCAM2, DDOST, RPN1, F10, LILRB5, CA8, THBS3, MATN4, BOC, SIRPB1, ABLIM3, IGSF3, BID, SMOC1, PI3, IL18R1, ABHD14A-ACY1, BRSK2, CST2, SH3BGRL3, CNTN5, HAGH, PDK1, PGLS, SEMA5A, TNFRSF1B, KIRREL2, HBZ, APMAP, PCBD1, KRT1, ANGPTL1, NT5C, CLEC4C, GSTO1, CHST11, BMP1, SCGB3A1, OGN, BTC, PSG9, PCBD2, NTN1, HP, PDGFRL, LYZ, IL36R, P4HB, GC, GLTPD2, BOLA1, CD109, ICAM1, SELP, STAT6, PDCD6IP, ANG, GPNMB, ASIP, KLK12, CD55, MAPRE2, CST6, LRIG3, GFRA1, PYGL, NAGLU, APCS, ASRGL1, CLSTN1, AMIGO2, GP5, ACAN, IL1R1, APOBEC3G, ACAA1, SERPINB13, DTD1, HTATIP2, AMY1A, ASPH, NOG, IHH, ITIH1, SERPINA3, PLXND1, GPC1, IL17RD, CTSF, AOC1, HBQ1, IL1RN, SIRPA, FSTL4, PSMB1, C7, REG3G, HMOX1, C4BPA, POFUT1, APOF, TNFSF8, PPT1, VWC2, GAS1, BTN3A3, TNR, NUDT2, RNPEP, FRZB, SEMA6B, PDGFRB, COL6A2, LRP10, NEGR1, LSAMP, CALCB, MYOM2, FAIM, PDE4A, MPST, POFUT3, PGLYRP1, LMAN2L, TPSAB1, PRSS22, CPB2, CD209, NRCAM, MMAB, PLXNB2, AGT, GLO1, PPIH, LGALS3

Column: DataSheet1.xlsx-Supp_table_1-Unnamed_8
Caption: Click here for additional data file
Genes (1199): CPB2, TAGLN, BTD, TREML2, GSR, QPCT, IL17RD, FBP1, LOXL3, C1QL1, FAIM, LPO, SERPINB5, CST6, NTRK3, IGSF8, AHSG, CPXM1, OSMR, ADH5, POFUT3, CMBL, ENPP2, IDI2, COMP, ANXA2, SERPINH1, FSTL4, CPM, MTHFSD, FMOD, CD200, IL18R1, GALNT16, GFRAL, IVD, BET1L, AGER, FSTL3, FKBP7, PDCD1LG2, NCR3, ADGRF5, ANGPTL3, CBR1, NOG, ASF1A, SPON1, DTD2, CNTN1, COL9A1, DCLK1, PFKM, FOLR3, TXNDC15, PNLIPRP1, GHR, C8G, ALDH2, ITGA2, GAA, PLCG2, S100A12, TMEM132C, TREML1, SIGLEC6, POMGNT2, CRABP2, CA1, TGFBI, DPEP2, ALDH1A1, PSAP, DPEP1, CXCL6, VPS26A, CLEC3B, ISG15, TNXB, LEFTY2, SEMA3E, IL17RA, PIANP, HABP4, CHMP2B, CLPS, MTHFD2, TES, APMAP, CA8, REG3G, ASAH2, CALCB, SPON2, TAPBP, TPST2, ACYP2, TSTD1, DKK1, SLPI, MAN1A2, TNFSF13B, WFIKKN1, ENO3, MANBA, GLO1, RSPO3, KLKB1, UGT1A6, MXRA7, PSMD9, NTF3, OMG, INHBC, SCUBE1, IL33R, CTSE, FHIT, VWF, NID1, SHH, GCLM, EFNB2, AMIGO2, OGN, CHST11, FCGR2A, COLGALT1, A1BG, MPO, DTYMK, ENPEP, CHI3L1, CTSD, CSF2RB, ENTPD1, GRN, TMEM190, PGLYRP2, SBDS, BOC, LYPLAL1, COL2A1, SPHK1, CNTN5, SAR1A, MPPED2, NTNG1, FBLN5, OLA1, FCGR3B, MFAP4, IGFBP3, ACP6, CFD, SIRPG, CPZ, MMP2, LANCL1, ESAM, TNFRSF19, CTSS, C9, LRIG1, CD109, RARRES2, GOLM1, IGF1R, CR1, FCN1, CD274, CBLN4, ADH1C, RAB31, PKP2, PLEKHA1, CCL11, GSTZ1, RMDN1, DEFB4A, ASPN, AMBP, EPHB4, HK2, SLITRK3, PEBP1, AGRP, PNLIPRP2, PTHLH, STC1, GDI2, IGSF3, SHMT1, EIF1AD, BPI, PLXNB2, CAPN2, EPHB2, EDIL3, IL1R1, SRL, VASN, FOLR2, DBI, PRKCA, TRIL, S100A6, PCOLCE, TPSB2, C7, PTGR1, CXCL10, C1S, CTSH, CPQ, SCUBE3, LEPR, SYK, BPIFB1, SECTM1, SORCS1, DEFB104A, FCGR2B, DUSP28, POMC, NFASC, FCN3, F11, SFRP1, MRC1, LGR5, STAMBP, NAGLU, TLR1, CFHR4, NTM, NTN1, IL12B, CCL7, NPL, NRP2, OBP2B, MPST, NPW, HRG, IL36R, NMB, SPINK2, EPHA4, IL6R, TNFRSF1B, STAT6, LTF, CDH17, PKLR, GSTM1, COLEC12, NID2, PNLIP, EPHB6, PPA1, SNUPN, PLXNA1, SPINT3, SH3BGRL3, CST7, HAPLN1, MAPKAPK2, FGFR1, IGF2R, IGFALS, DHX58, FGG, CLSTN1, ADM2, ASPH, LILRA4, VNN2, ARHGEF25, TIRAP, ICAM1, PSG4, ASRGL1, GLIPR2, SCARA5, GM2A, APOA1, IL5RA, NANS, AGT, MYOM2, GDF15, MMP7, ACE, NLGN1, C1RL, CRP, MAP2K1, IL1RN, CDON, LCP1, B4GALT2, LDLRAP1, ST3GAL1, CREG1, C4BPA, CD72, ITIH2, CNTFR, PARK7, ALKBH3, HS6ST3, CA13, PRDX6, ADGRE2, MANSC4, CYB5R2, SAA2, MATN3, GKN2, PTGDS, ERAP2, CD68, CTRB2, APOF, NIT2, SEMA4C, HBZ, RRM2B, GSTA1, MYOC, GNPTG, ACAN, MATN4, MAPK3, MICB, SHBG, LGALS3BP, APOC3, SMOC1, TEC, CPB1, GUCA2B, PLAU, IHH, ENGASE, SERPINA12, EGLN1, SEZ6L, FAP, MAN1C1, THBS3, NEO1, APOBEC3G, NOTUM, COL3A1, PNP, NT5C2, NOTCH3, ACVRL1, DKK3, GNLY, SIRPB1, CLEC1B, CXCL1, PSG9, PZP, CPA4, SIGLEC7, SIGLEC5, STX7, SCGB3A1, AFM, KIRREL2, F10, LRP10, NPTXR, B3GAT3, CHST12, PTK7, REG1A, NQO2, RNASE4, PSMB1, CLEC11A, BDNF, NRP1, SPARCL1, GREM1, NCR1, BLVRB, MAN2B2, ANXA11, HIBCH, C1QTNF5, SERPINB8, DSCAM, FAHD1, FCRL3, DPP7, CPNE1, MMP1, SERPINF2, PDCD5, B4GALT6, LMAN2, BPHL, IFNLR1, CRHBP, HEBP1, FJX1, SELE, PLEK, HDHD2, CCL22, LEAP2, DECR2, SPINK6, PPID, CCDC80, TIE1, MFGE8, CDCP1, TYRO3, USP15, CCL18, IGFLR1, PROC, HPSE, POSTN, MANEA, RTN4R, CDNF, PRSS27, GP5, NLGN2, PLA2G7, INSR, SERPINB13, CBR3, CTSV, SAA4, TCN2, RGMB, PDCD6, PMEL, FN1, ESM1, SEMA6B, LGALS2, PAM, MDK, RETN, PMVK, B4GALT7, PLG, CHST9, FLRT3, TNC, CXCL12, PLAT, CST3, TAC1, KLK10, IGFBP7, APOH, GLCE, ACADM, MAPK9, INHBB, CD300C, DAPK2, ACAA1, IGDCC4, CCL15, GFRA2, CAT, ASIP, FTCD, F7, TGM2, RPN1, HP, NME4, A4GALT, KRT5, NQO1, CLMP, NPPB, MGAT4B, CD55, DSG2, NT5E, SCG3, THG1L, AOC1, HAVCR2, ENTPD5, SOD3, RHOC, BOLA1, CFHR5, PRSS22, RAB22A, LSAMP, SEMA4D, CDH5, BCAT2, ADAM22, AKR1C4, PTPRJ, FAM151A, PRDX1, CSF1R, ADH7, SRGN, TIMP4, CNRIP1, TGM3, UBASH3B, TNFRSF17, CD33, CASP3, ADH1A, B4GALT1, LILRB2, BRSK2, CHKB, GPX7, ABLIM3, POR, YWHAB, SERPINB4, LYVE1, DSC2, REG4, ADAMTS5, ARFIP1, SELPLG, IL1RAP, C1QTNF3, CD177, ATRN, SIGLEC9, PDGFRB, GAS6, SMPDL3A, CD7, PTN, CST5, VTN, BST1, CNTN4, FETUB, ALCAM, PCBD2, DLK2, DCTD, VEGFA, NDRG3, LRPAP1, WWOX, BIN1, LGALS3, REG1B, C1QC, MANSC1, LILRB1, SRA1, FCN2, C5, SNX1, CHRDL2, LRP11, NT5C3A, CST2, FAM3B, GPNMB, FLT4, PSAT1, FABP2, SEMA5A, MST1, FUT5, FAM171B, APOA4, ERAP1, SERPINE1, SLAMF6, KYNU, ECM1, PCOLCE2, SIGLEC12, EPHA5, AMY1A, COCH, CCL23, SPOCK2, TWSG1, CFH, LAG3, HTRA1, CHIT1, PRSS8, ART3, MAPRE2, EFEMP1, TP53I3, SCARF1, MIA, FUT8, APOA5, DUSP13B, CEL, CTSZ, GFRA1, LMAN2L, PHPT1, PLAUR, DNER, CYB5D2, RNASE3, SWAP70, IDUA, SEMA4A, ANG, CACNA2D3, ARG1, PDGFD, NME2, MGP, HSP90B1, KLK7, GNRH2, ECI2, MCL1, DLL1, SPINK1, ITIH3, NUDT2, COL6A1, FCRL4, CNN1, GP6, SERPINA5, RNPEP, RET, APCS, TFF1, SLITRK5, CCL25, MFNG, CLN5, PDCD6IP, ACAT1, GLTPD2, HPGDS, SPP1, EVL, PPP1R14A, MSR1, MCF2L, DMKN, KNG1, ST6GALNAC6, SAA1, NRXN3, ASL, EDAR, KLK13, GPC1, APOL1, SULT2A1, TPSAB1, PI3, ITIH1, CCS, TINAGL1, CROT, KLK12, LRRC4C, OLFML3, LRP8, PENK, KLK11, SIGLEC14, DLK1, ADAMTS13, RNASE1, PLOD3, FAM20B, SERPINE2, SPOCK3, FAH, PDXK, PPIH, UNC5C, CELA2A, HTN3, NTN4, FUT3, GC, ANXA1, HMOX1, B3GNT8, CD58, LILRA2, ITIH5, LY9, GUSB, GSN, LAP3, ADH6, HS6ST1, FSTL1, APOM, HGD, EPHA1, NPDC1, CCL21, UROD, SCARF2, CBL, SH3GLB2, F2, SORD, CHGA, CD300A, MFAP2, PEAR1, PPIC, NOTCH1, PRCP, TCN1, CST4, MASP1, PRSS3, ICAM4, QDPR, MBL2, TNFRSF21, ATF6B, CD14, CFI, CD48, NT5M, SELP, TFF3, EMILIN3, LIPN, LECT2, FASN, LRP4, COL18A1, FGR, S100A4, HGFAC, NAGK, CXCL5, TNFSF12, CNTNAP2, GSTP1, CSGALNACT2, HHIP, TAPBPL, ITLN1, MMAB, BMPER, GNPDA1, PGLYRP1, GLRX3, EFNA5, IDH1, GRAMD1C, RCN1, ANTXR2, UNC5B, PDGFRA, FBLN1, FIS1, GGH, FGFBP3, MLN, NPNT, GXYLT1, CADM1, LYZ, ADH4, KIR2DL4, CFHR2, ROR1, LINGO1, BPIFA2, DECR1, PCSK2, PSME2, TEK, NT5DC3, RNASE2, VWC2, ENPP7, GAS1, CNTN2, PROK2, GATM, MMP10, HLA-DQA2, ZFAND1, APP, TF, HTATIP2, ART4, PGLYRP3, BTN3A3, C1QTNF9, RALB, PIGR, FAM3D, UGDH, MTHFD1, PGM2, ELANE, AIF1L, CNDP1, IL27RA, KREMEN1, PYGL, LRIG3, TNFRSF11B, CCL14, CCL5, SPINK5, F13B, CILP2, RSPO1, OPCML, PF4V1, CD8A, RSPO4, CCL3, BTC, CAPG, SEMA3G, APOC1, QPCTL, TMEM132B, PSAPL1, NAAA, PCBD1, AMY2A, IGLL1, POFUT1, SELL, THBS4, DAPP1, PPIE, NPTX2, PMM2, ARL3, TIMP3, SERPING1, KRT1, THBS2, PDGFA, HPCAL1, GSTM4, NDST1, THSD1, STAT3, PDIA5, CYTL1, RBM17, ESD, SLIT2, PDGFRL, UBE2C, NCAM1, PXDN, HSPB1, ACP1, CRISP2, AKR7A3, GPC5, AKR7A2, UBLCP1, LGMN, ZG16B, IL22RA2, VIT, IGLON5, TFF2, PLTP, REN, SFTPB, PCSK9, GUK1, FKBP1B, CLSTN2, GSTO1, LILRA5, MRC2, NAP1L4, MUC16, LDHB, ISOC1, APRT, FLRT2, CCL16, IL6ST, ANXA4, TXNDC5, MINPP1, HAGH, NCAM2, PLXNC1, CD46, MET, ADAM23, SERPINA11, SPINK4, TPP1, UPP1, OLFM2, EPHA2, SVEP1, PPT1, HNRNPAB, ECH1, TNFAIP6, FAM177A1, RAB6B, FCER2, FRZB, IL16, CXCL11, FGFBP1, IBSP, PCDH9, NCF1, AGFG1, NPTX1, CRYZ, CRNN, REG3A, OAF, RNASE6, TSG101, FGL1, AGRN, GSS, FAS, PSMB4, CD200R1, BCHE, LHB, CTSB, PRSS57, ALDOC, FAM20A, S100A7, PCYOX1, MMP19, ANGPTL1, DDT, CHL1, C6, SPINT1, GBP2, ANXA7, ARPC1B, RNASET2, AP1G2, ARHGAP25, ADAMTSL1, APOL3, NUCB1, GRHPR, NSF, MAPK13, AKR1A1, CXCL16, SPINT2, PDHX, VWA2, PGLS, EBI3, PATE4, CRYBB1, WFDC1, MSMB, ATP1B2, LIFR, DDOST, CLEC4C, PNKP, METTL24, KIR2DL3, B3GNT2, SERPINA3, AMY2B, ABO, PDK1, ATXN3, CA6, DNAJC30, HSPG2, SERPINF1, PLA2G12B, BMP1, AKR1C3, CD209, CHST15, CST1, IFNAR1, RPIA, NEGR1, TIMD4, CTSF, BID, GZMA, ST3GAL6, MX1, CCDC126, DEFB1, ITPA, SPATA20, CR2, KDR, BDH2, NCAN, ADIPOQ, ISLR2, KL, CFB, TREM2, OLFM1, SERPINA10, OXT, CD5L, SERPINA1, IL1R2, ROBO1, ITIH4, PSG5, COL11A2, TESC, PGP, CBLN1, HDHD3, EGF, FCRLB, DPT, PDLIM4, COL6A2, UXS1, TALDO1, TMEM132A, PSG3, MATN2, LCT, SH3BP2, LY75, IGFBP1, BCAM, CA10, LYPD3, CPOX, GZMK, PREP, NT5C, LBP, PTPRU, ICAM5, RTP4, HBQ1, MMP12, HAVCR1, SMOC2, PROS1, FCRL1, GSTM3, GBP1, SEMA6A, MGAT2, MMP8, RARRES1, POGLUT1, PCDH10, GMPR, FGF2, ENG, PDE5A, UCMA, ALDH6A1, SERPINA9, CD36, DNAJB4, CRISPLD2, COL1A1, LAMC2, COL10A1, UNC5D, BCAN, GP1BA, TNFSF14, CCDC134, ARSB, P4HB, PRTN3, XXYLT1, TGFBR3, DNAJB11, PLA2R1, F5, RGMA, MDGA2, GLRX2, TREM1, LUM, CRELD1, ADAMTSL2, EPHB1, EGFR, TMEM106B, PCSK1, CRIPTO, SFRP4, SERPINA4, ANGPT2, TPST1, NELL1, ACAT2, ALAD, MAPK12, AZGP1, SIRPA, SNX8, SLAMF7, SMPD1, DTD1, COL6A3, LILRB5, PDE4A, S100A16, TNFAIP3, KLK14, UGT1A1, NRCAM, ACY1, WFIKKN2, PPIL1, LRRC15, GMPR2, CA3, UST, CCL17, PCSK7, FGFR3, CD59, NUDT9, TNFSF8, PRSS2, SFTPD, KLK8, PLXND1, PARVA, SRI, ACADSB, MDGA1, IL11RA, PIP, PYY, CRTAM, VIM, ACP5, ENPP5, FCGR3A, LRRC4B, SDSL, VWA1, COLEC11, H6PD, HEXB, CCL8, SEMA3C, LGALS9, CRTAC1, TNR, KLB, IL15RA, TCL1A, ANXA5, TLR3, QSOX2, ROR2, NMT2, PLA2G2A, CTRB1, COL15A1

Column: DataSheet1.xlsx-Supp_table_3-Unnamed_3; DataSheet1.xlsx-Supp_table_3-Unnamed_4
Caption: Click here for additional data file
Genes (67): PLEKHA1, CST3, MAPK3, PAM, CLMP, HS6ST3, SRI, SWAP70, GATM, HSP90B1, GSS, CD109, MGP, CRYZ, B3GAT3, ROBO1, ENO3, RGMB, ICAM5, BOLA1, MBL2, SPON2, FN1, MFAP2, CHST11, LRP4, RSPO3, CA6, HGFAC, B3GNT8, PCSK7, SPATA20, PEAR1, ART4, FLRT3, ATXN3, IDUA, IL36R, MET, NAGLU, KYNU, PRSS3, CST4, ANXA11, TPST2, IL1RAP, ASPN, PLTP, SMOC2, BDH2, CTSB, OLFML3, AKR1C4, LEAP2, SERPING1, OGN, NEGR1, CD55, CTSS, CADM1, GDF15, MANBA, IGFBP3, DPT, ENGASE, PLXNB2, ADAMTSL1

Column: DataSheet1.xlsx-Supp_table_7-Supplymentary_table_7_Druggability_of_the_Identified_proteins
Caption: Click here for additional data file
Genes (42): PRSS3, OGN, CTSB, SERPING1, PLTP, PAM, HGFAC, GDF15, DPT, LEAP2, SMOC2, CST3, CHST11, HSP90B1, MGP, ADAMTSL1, FN1, SPON2, KYNU, ASPN, RSPO3, PCSK7, MBL2, IL36R, ENGASE, BOLA1, ART4, CD109, GSS, OLFML3, CD55, IL1RAP, CA6, CTSS, MFAP2, NAGLU, MET, MAPK3, CST4, IGFBP3, MANBA, NEGR1

Column: DataSheet1.xlsx-Supp_table_8-Supplymentary_table_8_Drugs_with_investigational_or_approved_indications_targeting_the_identified_proteins
Caption: Click here for additional data file
Genes (8): MAPK3, IL1RAP, MET, CA6, CTSS, RSPO3, IL36R, FN1
